Paper: PMC12827892
Source: Rummagene, which extracts columns of genes from supplementary tables. Genes are given as human symbols even where the study used another organism, and not in the table's order.

Column: mmc1.pdf-0-Kinases
Genes (48): ABL2, ACVR1, ACVR1B, ACVR2A, ACVR2B, ACVRL1, AKT1, AKT2, AKT3, ALK, ANKK1, AURKA, AURKB, AURKC, AXL, BLK, BMP2K, BMPR1A, BMPR1B, BMPR2, BMX, BRAF, BRSK1, BRSK2, BTK, BUB1, CAMK1, COQ8A, COQ8B, CSK, CSNK1A1, CSNK1A1L, CSNK1D, CSNK1E, CSNK1G1, CSNK1G2, CSNK1G3, CSNK2A1, CSNK2A2, DAPK1, DAPK2, DAPK3, DCLK1, MAP3K5, MAP3K6, MATK, NUAK1, PTK6

Column: mmc1.pdf-0-Kinases_1
Genes (45): CAMK1D, CAMK1G, CAMK2A, CAMK2B, CAMK2D, CAMK2G, CAMK4, CAMKK1, CAMKK2, CASK, CDK11A, CDK11B, CDK13, CDK2, CDK3, CDK4, CDK5, CDK7, CDK8, CDK9, CDKL1, CDKL2, CDKL3, CDKL5, CHEK1, CHEK2, CIT, CLK1, CLK2, CLK3, CLK4, CSF1R, ERBB3, ERBB4, ERN1, FER, FES, FGFR1, FGFR2, FGFR3, MAPK1, MAPK15, MAPK3, MAPK7, PTK2

Column: mmc1.pdf-1-DCAMKL2
Genes (49): CDC42BPG, DCLK3, DDR1, DDR2, DMPK, DYRK1A, DYRK1B, DYRK2, EGFR, EIF2AK1, EPHA1, EPHA2, EPHA3, EPHA4, EPHA5, EPHA6, EPHA7, EPHA8, EPHB1, EPHB2, EPHB3, EPHB4, EPHB6, ERBB2, IKBKB, IKBKE, INSR, INSRR, IRAK1, IRAK3, IRAK4, ITK, KIT, LATS1, LATS2, LCK, LIMK1, LIMK2, LRRK2, LTK, LYN, MAP3K13, MAPK10, MAPK8, MAPK9, STK10, STK11, STK17A, STK17B

Column: mmc1.pdf-1-FGFR4
Genes (52): CDC42BPA, CDC42BPB, CHUK, CILK1, FGR, FLT1, FLT3, FLT4, FRK, FYN, GAK, GRK1, GRK2, GRK3, GRK4, GRK7, GSK3A, GSK3B, HASPIN, HCK, HIPK1, HIPK2, HIPK3, HIPK4, HUNK, IGF1R, MAP2K1, MAP2K2, MAP2K3, MAP2K4, MAP2K5, MAP2K6, MAP2K7, MAP3K10, MAP3K11, MAP3K9, MAP4K1, MARK3, MARK4, MAST1, MELK, MERTK, MET, MINK1, MKNK1, MKNK2, MST1, MST1R, MTOR, STK24, STK26, STK3

Column: mmc1.pdf-2-MAK
Genes (49): CDK14, CDK15, CDK16, CDK17, CDK18, MAP3K1, MAP3K15, MAP3K2, MAP3K3, MAP3K4, MAP4K2, MAP4K3, MAP4K4, MAP4K5, MAPKAPK2, MAPKAPK5, MARK1, MARK2, NEK5, NEK6, NEK7, NEK9, NIM1K, NLK, OSR1, PAK1, PAK2, PAK3, PAK4, PAK5, PAK6, PDGFRA, PDGFRB, PDPK1, PHKG1, PHKG2, PI4KB, PIK3C2B, PIK3C2G, PIK3CA, PIK3CB, PIK3CD, PIK3CG, PIKFYVE, PIM1, PIM2, PIM3, PIP5K1A, PIP5K1C

Column: mmc1.pdf-2-MUSK
Genes (48): DSTYK, EIF2AK2, MYLK, MYLK2, MYLK4, MYO3A, MYO3B, NEK1, NEK10, NEK11, NEK2, NEK3, NEK4, PIP4K2B, PIP4K2C, PKMYT1, PKN1, PKN2, PLK1, PLK2, PLK3, PLK4, PRKCD, PRKCE, PRKCH, PRKCI, PRKCQ, PRKD1, PRKD2, PRKD3, PRKG1, PRKG2, PRKX, PTK2B, RAF1, RET, RIOK1, RIOK2, RIOK3, RIPK1, RIPK2, RIPK4, ROCK1, ROCK2, ROS1, RPS6KA4, SIK3, STK38L

Column: mmc1.pdf-3-RPS6KA5_Kin_Dom_1-N-
Genes (25): NUAK2, RPS6KB1, SBK1, SGK1, SGK2, SGK3, SIK2, SLK, SNRK, SRC, SRMS, SRPK1, SRPK2, SRPK3, STK16, STK33, STK35, STK36, STK39, SYK, TAOK1, TAOK2, TAOK3, TBK1, TEC

Column: mmc1.pdf-3-TIE2
Genes (31): KDR, NTRK1, NTRK2, NTRK3, PIK3C3, STK25, STK32A, STK32B, STK32C, TLK1, TLK2, TNIK, TNK1, TNK2, TNNI3K, TRPM6, TSSK1B, TSSK3, TTK, TXK, TYRO3, ULK1, ULK2, ULK3, VRK2, WEE1, WEE2, WNK1, WNK2, WNK3, WNK4
